Paper: PMC10897518 (part 2 of 3)
Source: Rummagene, which extracts columns of genes from supplementary tables. Genes are given as human symbols even where the study used another organism, and not in the table's order.

Column: mmc12.xlsx-Table_S16-Unnamed_1
Genes (2272): DCAF4 GMPR GBP3 SAP30L CAMK2N1 RNF207 APOBEC3B C8B SEC16B NUDCD3 NUP107 HAGHL QDPR RABL2B SCN3B COL26A1 STK35 PKP3 MYL12A NYNRIN ZNF718 SMCO4 ARMC10 CACNA2D1 GSK3B PTK7 CIB1 NBN ERCC3 UROS CAMSAP3 LNX1 ZNHIT6 RPSA PACRG EXO5 SOAT1 NEK9 RRP8 HAPLN3 CHIA SLC1A4 MANBAL SLC44A3 SLC17A5 NDUFAF8 C3orf70 COG4 CDK5RAP3 GRK4 LRWD1 TMEM116 WSB2 ZSCAN29 LIG4 SH3BGR AFF3 CLEC18A LYRM4 OTUD3 MCM3AP IL27 HPSE2 CENPC WDR31 S100A3 KIF13B WDR27 FRZB FAAH DLG5 GCFC2 SRMS NAALADL1 ETV7 ZNF709 RWDD3 GDF6 PAPSS2 AFAP1 C9orf78 DDAH1 SLC5A9 NEDD4 PAQR5 PCBD1 PDCD11 ASNS UNC5B CAVIN3 STARD3NL LY6K POLI IRF8 THUMPD1 DIRAS1 SHC2 TRMT10B PKDREJ CLHC1 FUCA1 CD38 SFI1 MRM2 RPL28 AAMDC OCEL1 HOXA2 DCST2 SIRPB1 STARD13 KNDC1 NEK1 PSD4 C6orf62 CRIPTO SH3TC1 SFMBT2 PDZD8 SLC9D1 SNX16 RTCA SLC49A3 APOB XXYLT1 RABEPK CENPP CACFD1 CDH24 RALGPS2 CCDC122 RBM44 TMTC4 DHX32 BORCS7 ZNF502 FN3KRP SLC41A3 USP35 TRIM27 ZNF587 SAT2 ELP1 HIGD2A KLHL2 LRRC46 TRAF3IP3 ANGEL1 ERO1B SSC5D KLK5 TAS2R4 POLR3K RPP14 TNIK TULP2 NEK3 HPCAL4 GSTZ1 DCBLD1 ZNF670 LYZ SHLD2 FOXN2 ANKRD24 HOXD9 TIPIN CLCNKB WRNIP1 SIPA1L3 NELFCD AKAP3 B3GNT7 CIMAP1B CNKSR1 CCL4L2 LGI4 ST3GAL6 PLA2G4B NFXL1 HLA-DMA RHOD BCAT1 PRORP CATSPERG PLCH2 LDLRAP1 GLRX5 DVL3 ZNF260 TSPAN10 ANKRD33B MYT1L TELO2 ISLR2 NUDT12 HMBS HSBP1L1 SMARCB1 ZNF283 NCLN ARMH4 ZNF429 IGFBPL1 CENPN LCP2 PTPRM SNAP29 ABO SPATA7 CAPG AGA PGP LILRA2 MTFMT LLGL2 ADIRF OSCP1 EPHX2 ARHGAP42 ENGASE TRIM13 DNAAF3 KRTAP5-9 SLC26A8 KCNS3 NUDT13 H1-7 CLSTN3 SPDYE16 SH3YL1 FBXO6 NIPSNAP3A TTC38 ANXA3 RAB29 CPSF2 GALNT17 EPS8L1 H3-5 ELFN2 PICK1 PDF NUP62 NDUFAF1 SVBP ACSM5 CDRT15 RELCH SRPK1 WWOX SULT1A1 NLN DIDO1 CLDN11 C1GALT1 PI3 KANSL2 HLA-A ZGRF1 PTGR3 ULK4 PLEKHD1 RAB15 AKR1C1 PDCD6IP SDHAF4 LARP1 MORN1 VPS28 EIF2AK1 TDRD9 GGTA1 PITRM1 SHISA3 DEMA1 LTA4H ERFE CRIM1 IKBIP ALDH3B1 MICAL3 PPIL3 CHDH POMZP3 ASAH1 LRRC61 WFIKKN1 CLDN7 STX2 GUCA1C GSDMA CCNT2 ADH1C IGFBP2 AHI1 DISP2 ARNT PRPH2 FNBP1L ZNF124 SERTAD3 KATNAL2 ADAD2 ITGB5 GAD1 NPIPB7 ENTREP1 NCAPH2 ZNF740 GOLGA7B LRRC7 PRSS53 RHPN2 TPST2 DHFR SLC7A4 SCN11A INCENP PCNA PCGF2 UQCC6 TMEM245 PLCD3 GRAMD1C HOXB2 MCOLN2 GM2A ZNF215 TNFSF12 TMEM17 ANKRD28 FAM161B PHOSPHO2 NINJ1 EIF3C FAAP24 CCDC152 CDCA7 MEAF6 ZNF302 KAT8 EBPL TK2 MPPE1 RPH3A CDA ZNF517 C17orf107 CNGA3 RGS14 MMP24OS MCTP2 GTF2A1L MSH3 NAPG GUSB PIGM ABTB2 FIS1 METTL26 IGSF9B ATN1 NLRP2 POPDC2 LSR RACGAP1 BLM ZNF605 COLQ ORMDL1 ARMC9 SYPL2 PRDM8 MRPL23 SNUPN PKD1L2 MMP25 DSC2 USP15 ZNF337 ZNF641 GNB4 BTN3A2 P2RY11 MYO18A DPP10 ERICH4 RYBP ZNF568 IVD PTGS1 DEF6 PPCDC ABHD10 SAMD14 TCFL5 CUL7 PIK3R4 IFI27L2 CYB561D2 TMEM170B GGH STMP1 CDK2AP1 CD151 HPR STX1B ACSM1 CILP2 SYT8 CALHM6 TVP23C GCAT SCUBE2 C1QL3 ZNF385C PEX11G COL6A1 MAP3K10 CKAP2 PBLD SURF6 SAMD5 ACTR1B TRMT61B DAGLB DEFA3 IL2RA GATD3 LIPN TMEM237 SULT1A2 AP4B1 NHERF4 ARHGEF7 NDUFA10 F2 ZNF626 ZDHHC7 MAF1 GPR160 SPOCK2 MCM8 TXNRD2 IPO8 TMEM91 GP6 LRRC8B MAPDA ZNF556 POLDIP3 SMAP1 TOR1B HMCN2 MAP1LC3A OPRD1 GJC1 CCDC50 CAST GSTM1 LPIN2 TSPAN9 PCDHB9 SLC1A7 UQCC2 MISP3 IFT27 SGIP1 ICMT SRGAP3 PIP5K1B CHRNB1 LY75 TUBB4A SPINDOC PLA2R1 GPR17 ASB4 KCTD8 CRACR2B ALDH5A1 PDCD1LG2 CDHR3 CCDC137 AKR7A3 CD52 TOMM34 DRC9 ZNF780A KLHL36 MLST8 RPUSD3 CASTOR1 ACAD8 VPS16 HAPLN4 A3GALT2 DPP3 CNGA1 FBF1 CRAT TOX MAN2B2 TMEM161A IFT56 TPM1 KNOP1 MMAA ATF6B LINGO1 TNNT1 NBEAL1 GAL RHPN1 ZNF415 VASH1 NOD1 NMB ACTR5 ST6GALNAC1 KDSR COPA ATF4 TPM2 UBE2QL1 RELN ZNF30 DTD1 CHMP3 CTSF ARL14EP BLOC1S2 URB1 ZNF501 KANK2 ESRRB TMC2 DLGAP1 SCGN SLC66A3 C5 LRRC15 FAM47E NPIPB9 MGST3 SERPINB10 CLCN6 TP53I3 CFAP70 PROB1 D2HGDH EXOC4 NEK6 WASL MND1 NME2 LRIT3 TWSG1 TUFM RPS6KB2 PGM2 DYNLT1 RPS16 GYPC VPS53 ATP1A4 LCN1 TDRD10 CPNE1 LURAP1 MAPT RAPGEF3 CLEC12B PLEKHG6 CTSB LMOD3 TMEM38B GABRR1 STX10 POLR2E RPL10A GSC CCDC90B SLC5A6 FKBP7 USP40 NCAM1 VMO1 SEC14L5 TBX10 ZNF589 DNER MOV10L1 ASCC2 SERPINI1 SPP1 TIMM10 ROPN1B DCP2 SPAG1 IL10RB RIMBP2 CD40 FBN1 OPN1SW USP6 DNAJC27 GDPGP1 NDE1 SCARA3 ADAM23 HMGN4 POLR1B GRM1 SARDH HEBP1 BTBD16 ST7L SEMA5A ARK2C CBS MASP1 PYURF FSTL4 ANO7 MT1A ZNF263 DMTN MYRF C1QTNF6 ERAP2 SLC51A WASF3 NCAPG2 RALGAPA1 NDUFV3 ZFP28 TIMM44 GNLY SLC5A11 AHCYL2 SLC26A11 SLC2A12 RAB40C ADH4 ADAMTS7 CATIP CLEC1B ATL2 ASTE1 CYTL1 GSTM5 GALNT14 DAPK2 NAAA URAD SCAI TPSD1 WDR90 ASPRV1 HSD3B7 NIPAL1 PPP2R3C LIG1 AK5 PNKD HEXD ATF5 TPCN2 SH3TC2 SGCD NAGA C12orf75 RNPEP SLC35E2B BIRC7 TBC1D4 ANKK1 DDX51 HEPHL1 GPR27 SF3B2 VKORC1 NHSL1 FAM170A JHY SMPDL3B LBX2 TPD52L1 C1RL TMEFF2 DELE1 EMC9 DPF3 ADCK2 TRPM6 JAZF1 PKIA MRPL43 PROK1 ZNF841 NUPR2 DECR2 APTX A2M ITGA7 ITIH4 C2CD5 ARHGAP24 WDR36 COMMD2 HS6ST1 FAHD1 LIN7B CNTN4 OR1L8 BSPRY CLEC4C DROSHA FLNB ACHE MFAP2 IL17RE BTBD19 KLHDC7A INSYN1 DOP1A NXPE3 AADAC TMEM200B TNFRSF10A DNAI7 CAPS2 PIDD1 ATF1 FAN1 SYNJ2 BBS2 LRRC19 RDH14 NTPCR MAP3K3 RRP15 TRIP4 INPP5B MUL1 CLN5 C10orf71 IP6K3 SLC6A12 CWF19L1 CHI3L2 CAT ING5 NOXA1 ZNF677 MPP7 TSPYL4 UGT2B4 RARRES2 LHX4 RAP1GAP ZNF761 VSIR DRC7 SPDYC VPS9D1 RGS3 YEATS4 PARP14 DNAAF11 PLPPR2 WARS2 RNASE4 STPG1 DNA2 LRRC36 PDIA2 MCM10 NECAP2 IL20RB DDX5 DHX35 POLA2 LCNL1 SDK2 CCDC17 GPR146 CTSH IRF6 CHRNE NOTCH4 ST8SIA1 RSU1 RILPL1 SLC25A51 TYW3 HDDC2 HYAL3 MMEL1 PRICKLE4 XAB2 SPARC ZKSCAN2 MEI1 DSCC1 FAM107B TEKT3 SLC35A5 C19orf18 CYP27A1 LRRC2 GNPDA2 RTL10 BGLAP KSR1 TMX1 POMC PIERCE2 HAUS8 ARHGAP19 SLITRK1 H3-3A PPFIA1 L1TD1 MAPK4 SERPINF2 WDFY4 CLEC3A UCP2 IFT74 SLC15A1 ZNF846 LYSMD4 LBR FAM228B ITPA CPA5 ZNF8 GPR108 SPINK2 RRP12 GGCX STYX ODAD1 FAM227A SELENOW GTF2H5 TGFBI MOXD1 LARS2 HOXD10 ZNF37A KRT23 SPA17 PIGZ SDCBP2 TMT1B CYSTM1 THSD7B ITGB3BP RIMKLB CADM3 RBP5 RSRC1 AIRIM CHCHD2 MYRFL SNPH FAM234B LDAH ARRDC1 ROBO3 TDRKH FLACC1 PSMB9 C1orf53 IRF5 KIAA0753 AGAP6 IL12RB2 FAM107A CLEC18C CST6 TMIGD3 METTL18 DPYSL4 DDX39B CCL3L3 SLC22A15 HLA-DQA2 USP53 ZNF471 TRIM63 DNAAF9 SAR1A PARP11 CTC1 CDC25A SLC22A5 SMG5 ZNF28 TMEM45B NDUFB4 RNF26 SPSB1 AOC1 NGEF ERCC1 HRH4 NIPAL3 NALCN LMF2 MTHFR VCPKMT MTERF4 PRKAR1B INSIG2 NAA40 ETFDH KIF12 MYH3 GATM SIGLEC14 LACTB2 ARSA DRICH1 SPATA20 CARMIL1 TMEM231 PARD6A PRKD3 TMC6 ZDHHC2 ZNF225 DNALI1 GJD2 PM20D1 SPPL3 CCDC13 RPS23 LIAT1 TM2D1 TMEM14C ERGIC2 STX3 CLDN10 NARF HIBADH OBI1 ZMYND12 EML6 F7 C1QTNF2 RAD54L2 GMPPB BEND6 CARD10 TMEM87B KIF16B IL27RA PLEKHB1 CD1D CCDC174 ZNF814 SLC68A1 NPHP3 WHR1 PET100 BBS1 SERPIND1 CIAO3 SH2D3A GBP7 CLEC2L RNF182 CDH15 MELTF HPCAL1 CCL23 PPP1R14C CRYBB2 SCGB1C1 RGS16 VSX1 TMA16 MSH2 MARCHF1 AK9 PIGX MT1X KLRC1 ARPC5 OAF GUF1 SPAG7 DDX59 THOC5 QRFPR CPPED1 ZNF497 HECW1 MYLK2 LSG1 UNC45B PLEC PDZRN3 PPP1R16A MAP1B AVEN SALL4 RASGEF1A CEP57 SCAMP5 C1D CBR3 RGL3 TTC23 MRGPRD LMF1 NIPSNAP1 CEP19 PFN2 VPREB3 LRRC23 ZNF529 SLC67A1 ZNF708 POLK DEAF1 RASGRP3 TMEM80 HRCT1 NEU4 INTS4 PEBP4 IFITM2 TSPAN18 AKAP11 CNRIP1 CLCN7 CKMT2 GBA3 CHST9 RBM20 CHURC1 CNOT8 CYP2B6 SLC12A6 PCGF3 PCYOX1L SUDS3 ZNF737 MYO7B NLE1 PTEN U2AF1L4 S100A16 DCT ACOT7 NFRKB PEX6 ZNF492 CREG1 CHST5 CHST8 HEATR6 MZT2A BIRC5 PARP2 TNNI3K KLHL18 ZNF584 ATP5IF1 FAM178B GEN1 ZNF254 CFAP20DC ZNF804B MPC1 ATP7B C8orf33 SPARCL1 SLC39A9 TSPAN4 NME4 CYP39A1 TACSTD2 ZNF462 MED15 OPRL1 TRIT1 NAP1L4 ALDH8A1 SMU1 COA1 DEFB1 GLYCTK PLGLB1 REEP4 GSKIP TSPAN31 PPP1R17 RMND1 MMP16 CEP104 IFT46 CENPQ PRDM4 CHAD CIB2 LYNX1 SH3RF3 NCR3LG1 PPA1 MTG2 DHX16 GLIPR1L2 SDK1 FADS2 CTNND2 HOXB3 SORT1 EVA1C HLA-C RASIP1 RXYLT1 SERGEF RBM23 SYNGR3 EPHB2 PRPF38A NPC1 ITGA2 UBE2U EPCAM FMO4 F2RL1 RAB3IP AMACR CATSPER2 BRI3 B3GNT3 CCNO MINDY4 DAXX TBX6 P2RX4 DIPK1A MTMR6 FAM174B TMEM63C DTX1 ACP6 PFN4 NUDT7 SMUG1 ASCL5 EFNB3 ZNF135 SV2A MTUS1 SLC12A8 VIPR2 TJP2 DNAAF5 PPP3R1 IQCN HDLBP DZIP1 SOST CCDC57 ATOH8 CD300LD IBA57 DOK5 RPS6KL1 SLC45A4 WDR45B CHID1 LIMD1 SHFL STK38L STAT4 C20orf96 SPECC1 ARHGEF33 FHL3 CENPK VTN SFXN3 BLTP3A COL15A1 MAN2C1 LRAT CHIT1 GFM1 TMEM98 MED20 EPS15 ERVFRD-1 SLC22A31 KRT7 C19orf33 PRMT7 SDCCAG8 TBC1D7 NUP54 CCHCR1 TRIM73 DUSP18 DNAH5 CNTROB PCNX4 WDR18 ERMARD APIP UBXN6 COL24A1 CRIPT THUMPD3 CXCL12 MX1 REEP1 ZNF35 ANKLE1 AKR1C3 MMP27 SHROOM1 PLIN4 HRNR CENPO DNPH1 DRC2 IMPA2 UBA7 GIPC3 FRRS1L PNP TMEM209 WASHC2A TAF1C FBN2 QRSL1 YIPF5 SHMT1 CEP68 THAP5 WNT16 PAM16 ATP8A2 SP1 EEF1AKMT2 NOD2 ZNF738 PEX11A CNIH4 CERS4 JAKMIP3 RBMS2 RAD52 SLC7A5 CPLX1 CAMLG TESK2 PPP2R2B LINGO2 XCL2 CYP4F11 NOMO3 PHYHIPL CSTB SACK1A ZNF177 SH3BP2 CAPN8 NT5C2 FLVCR1 ZKSCAN7 PIGB PILRB NEK10 EXPH5 CYBRD1 CRELD2 SLC25A27 MICB SLC9A9 RNF215 QSOX1 HEBP2 CD55 DDX31 TRIM66 FMN1 MYO19 FBXW8 ERCC6L2 IFT88 CDC16 RGPD8 C4BPA ZNF117 ANKRD54 GALNT18 TMEM175 DISC1 CETP PPP2R2D LYAR PLD6 IZUMO1 PSORS1C2 ITPKA ZNF559 NSA2 TUT4 SMDT1 POLM GABRB3 RIOK1 SAMM50 HOXB6 XCL1 FDX1 PWP2 GATB HAGH NEBL GNAL CDC26 HSPA12B S100A4 C12orf43 RPA2 PRSS35 TINCR PGAM1 FXYD2 L3HYPDH SLC2A11 PIGV GAA REG4 PIP4K2B ATP10B DCTN5 BDH2 EXOC3 CHN2 HIF1AN EHMT1 UBE2Z MXRA7 IFRD1 ENPP5 RPS18 AQP11 ZNF114 TRIM6 SLC2A8 APAF1 C5orf63 TCF7L1 SRD5A1 KHDC1 TEK SMTNL1 ANXA5 TMEM229B CELSR1 GBA2 VAMP1 FPGT FBRSL1 IMPA1 EMC1 MTFR1 MMAB SLC25A39 DUS2 CEP295NL GLB1L CLEC12A ZNF354A SERTM1 ZNF107 SERPINC1 FCRL5 BNIP1 GAL3ST1 NPC1L1 ATP6V1G2 BSG ADK SLC28A3 ACSM6 TCTN2 PDE11A ECSIT KCP CAPN9 SLC52A2 AKAP7 AKIP1 ATXN7L2 PHLDB3 LYPD6B SLC25A34 ISG15 CDYL2 CLCN1 RCHY1 RSPO4 OGFOD3 PRSS23 ESS2 C19orf84 TRMT112 SETD9 CHRNA5 PALMD LCLAT1 SYCE1L GSTM3 FAM20A SEMA6C MED23 MIER2 TTC4 ESPN CZIB SUCO ADIPOQ RCL1 TMC7 STING1 MINAR1 SLC24A3 TMEM102 GALC DYNC1I2 RBP1 TMCC2 ZFYVE19 VILL PACRGL SPDYE18 FBXL6 AMDHD1 TMEM14A DRC8 RDH5 CPT1B ALS2CL CYBA C2orf72 PFKL RGS19 PSMF1 LRRC37A2 NKTR FEM1A HNRNPLL DACT2 GXYLT1 LIG3 NAPRT SYNJ2BP PNMA8B ADHFE1 PAQR8 POLR1F PHF10 GLMP TAP2 DRAM2 SAMD9L CIAO1 TRAPPC12 ITGAD GPR137B MTG1 CHKB ARL16 EPHA1 KBTBD11 LRMDA PLCL1 POC5 CWF19L2 LRRIQ3 FABP2 SMPD2 CABCOCO1 CTNS LTF GINM1 XRRA1 RBM6 HOXD3 FFAR4 DOK3 WDR62 MAP3K2 PTH2R MED16 LILRB4 VAMP3 ALOX15 PIMREG RD3L ZNF595 ASB1 STK32C MRPL51 MRPL34 LRPAP1 TNNI1 DYNC2I1 TBPL1 TSFM TEF HSD17B14 STEAP2 TRIM29 DUS3L TAS2R43 FAM241B MFSD6L LRFN5 ZNF772 GCGR SKIC2 CYP26B1 PALD1 SLC25A30 RHOH MAST2 DYNLT2B TOMM7 ATP2B1 PREX1 SHPK IER3 EIF2B2 SAXO6 PPME1 TNFRSF11A SSC4D TECPR2 TEX14 ZNF600 SLC6A1 RASAL3 SLC35F3 APOL4 PTTG1IP TSPYL5 SLC44A5 PRIMPOL NAGS ZC3HAV1 COL23A1 ADAM22 ELP3 H6PD PPP5C TRAPPC4 RAPSN RAB17 IQGAP1 SLC44A4 KCTD10 TTC21A PON1 FKRP STK33 NTSR1 TCP11L1 ATOH7 GGT1 LGALS9 MMUT NOC4L SEC61G ZNF232 MORN4 ZFP30 LDHC ALDH7A1 TMBIM4 MCM6 GLDN FAM229B NOP10 KBTBD12 KLHL7 STK17A PSPH ANAPC4 SLC6A11 SLC29A4 MGME1 CFAP410 LMTK1 SPTB ETFA SPDL1 ELP2 NUP42 ATP5MC2 SPTLC1 MARCHF2 MAP3K9 NME6 TUB SAAL1 GPR20 WDSUB1 CEBPZ LRRC56 EARS2 PEAK1 ADAMTSL5 CABLES2 GEMIN7 SRR ALDH4A1 MRE11 CLGN PFKFB2 RGCC SRSF12 DDX11 NIPSNAP2 CD274 DTNBP1 ALDH9A1 KIF21A RILPL2 CENPS DRC11 CXCL16 GRHPR YBEY LRRC27 NEIL2 KCNK5 TBP IFT122 NDUFAF5 CTXND1 SIRT3 KRI1 ATG16L1 PROSER3 AP3M2 BOD1L1 COL9A3 ANKRD53 GPNMB CCDC40 CENPV RFWD3 CD46 SMYD4 PLEK2 BHMT CA6 CCZ1 MAMSTR ICAM5 ZNF333 TTF2 NUP43 B4GALNT3 CALB2 ZNF550 ZNF793 SLC23A3 TAPBPL ACTG1 LIPC GATAD1 PYCR2 WASHC3 PYROXD2 CA8 ADA2 EXOG SUSD1 SNX19 RMDN1 GPX7 EIF2AK4 NPIPB12 SSTR3 COX4I2 SPATC1L SDSL MUSTN1 PRDX1 CEP63 SEMA4D MYOF GSTK1 ZC3H8 TXNDC5 FADS1 REPS1 CPO RNF40 CYB5D2 SLC27A6 SLC35G1 TOGARAM2 FDPS SNAI3 ARMS2 CFHR1 KCNG2 PRELID3A NUDT18 DBF4B NAGLU ZNF667 RGS5 ILRUN TMEM242 AGER UCHL1 CMTM7 PLEKHG3 TLCD5 TENM4 PPP1R14B NMUR1 NAXD ENC1 KCNE3 NRP1 ART3 ORC3 USP39 TMED8 P2RY12 DGKQ BLK CCDC82 SOWAHB FOXRED2 IMPDH1 SCN9A TTC27 AQP3 NAP1L5 EPB41L4A CNTF CPNE5 RANBP10 KNSTRN ZNF534 TMOD2 ERAP1 ARFIP1 SFRP4 MKRN2 INTS8 LIN37 FAM171B PIAS1 MS4A7 ADAT1 PDK1 H2BC5 PWP1 PRR4 MICA FAM117B BEND4 INPP5E CCDC32 RPL7L1 C15orf40 PCP2 C1QTNF4 DPH1 RAD9A SFTA2 HDHD2 ZNF273 ARSB ANKRD34B SIRT5 CYP2U1 ITGB8 CRHR1 CEP89 NOAZFP CMTR2 CCDC146 GRHL1 PAPSS1 PAQR6 HLCS AMY2A GLT1D1 ZNF322 GYPE PCDHB11 CNIH1 TUSC1 SECISBP2 FBLN5 POFUT4 RNF166 STON1 CBX6 ACKR1 MARCO RIBC2 AP1M2 RCBTB1 VANGL1 DOCK8 RPS9 PDE1B FCRL3 BEAN1 ANKRD34C CRYZ KCNMB4 EEF1AKMT3 SLC36A1 ACCS RMI2 TMEM18 DSP CHST12 FAM221A PLEKHO2 CERS5 DCLK3 SPTBN5 LPAR1 SLIT1 ZNF665 STYXL1 PSMG1 POU2F3 TMEM181 ITGA1 CNN2 SMARCE1 IFIT5 PTPA BRK1 CNR1 RNF150 TSPYL1 CRLF3 DMKN ALKBH5 ADAMTS12 HSPB7 MGMT DOK7 PKP4 AMPH GPR179 SNAP91 MYO1B PMEL EDEM2 GCNT4 TTC32 SFXN4 CCDC116 FRMD3 ZNF426 NEK11 KDELR2 EFCAB13 SPHKAP WHAMM ZDHHC20 HSPG2 CHST13 NME1 FIGN WASF1 PLD2 PPDPFL CITED4 NPRL3 CCDC154 PVR THEM6 ATG10 AK3 FNDC9 UBXN2B CDKL1 PTGDR SFTPD CBFA2T3 ZNF211 ATP12A TBCE OR52N2 FAM120B CAPN12 CAAP1 DRAM1 PYROXD1 ARSG SVIP NUDT19 HSF2 PILRA ADI1 GGA1 PROCA1 UPK1B PCDHGA2 CHMP4C SLC38A10 CCDC200 ZNF132 RNF39 FARP1 DOP1B RPRML EMP2 DNAAF1 RAB3IL1 TRMT44 TXNDC16 MIMS2 FBXO39 LIMK1 GDNF B4GALT7 BIN1 MAPKAPK5 MCFD2 SLC9A3 HSD17B12 IL15RA RGS11 ACSF3 CDH6 TYW1 SIGIRR PCDHB14 SCAPER PHACTR3 FIGNL1 DPP7 PMS2 ENDOD1 PRPF4 CHRNB2 CDCA3 PTGDS LAMB3 NOL6 SEC11C ATP6V0A2 CKS2 TAS2R20 RNASET2 PITPNA SLC15A2 COX16 RRM1 PFDN1 ENOSF1 SF3A3 C12orf60 RUFY1 NDST1 WDR97 DHRS7 TDRD5 PAPLN BAIAP3 GABRA2 ZNF155 ADAM11 RPAIN SIGLEC16 CCT8 CD177 BTNL8 OXTR DEF8 ZNF586 AS3MT FRK RPL12 VNN2 HS6ST3 CPQ FAM227B SULT1C2 ABCA7 TMEM220 ATP6V0E2 ADAMTS17 ABHD17C SEC31B RFLNB PPIL2 GATC HRAS CD244 TRIM22 ACTR8 LCA5L FAXDC2 CC2D1B HLA-DOB IGSF22 ZFP57 GRK3 CCDC77 TMEM151B KCNA2 NT5DC3 IMMT TEX26 AGT CDCA7L VKORC1L1 NKAIN4 SLC2A9 UNC13C CARD6 SCIN SNX32 LIN7C TMEM89 CCDC181 B3GAT2 DNAH6 ATP2C2 UPF3A CYP4B1 RNASEH2C COQ5 HTATIP2 NETO1 ZSCAN31 RNF130 TLE6 ARMH3 NSG1 VSTM2L FBLN7 ZNF575 FGF2 RBAK DAPK1 ZNF880 PSRC1 MYO15B FRA10AC1 MTHFS MRPL19 OR7D2 CASP7 CLDN15 ZNF669 PPIE KIF6 SPATS2 PPP2R5A TIGD7 EFTUD2 CGGBP1 AKT1 RAD51C MRPS21 GOLGA8N EML3 DIS3L ATP8B3 LCMT2 DAP DYRK3 ANK3 TES LYN TSPO ADAMTSL3 LRPPRC SUSD4 DHRS4L2 SLC12A5 GSDMD WDR73 KCNC3 ACTR3C THNSL2 ALS2 MCC LINS1 ERV3-1 MRPL20 CACUL1 REPIN1 NPR2 MTMR2 BPIFB4 TMEM120B AADAT DCTD LY6G5C DDO ARPP19 VARS2 KIN GTSF1 TMBIM1 NTAQ1 CRACD JMJD7 PTPRJ FAM3B ECRG4 CARS2 NSUN4 NUDT2 HLA-B DDX25 C4A ZNF205 CEP192 NPIPA5 YPEL3 RHNO1 SUMF2 PIGN STOX1 GABPB1 PAX8 FBXO17 AFG2B SIGLEC11 UBE2L6 CCDC110 SNAP23 PMEPA1 FBLL1 SYCP2L GPR88 FAM220A TSNARE1 IDH3A CTNNAL1 KCNJ11 AKR1C2 BIVM SACK1F STEAP3 RBM19 MRPL48 GRIN2D GNB3 FOXP2 TMEM9 FANCG FAM216A CARD9 ITGB3 PPFIA4 ATP23 ABCC3 TMEM225B BTN2A2 GTPBP10 CCDC69 NMT2 TRPV3 UPK3B PPM1M ZNF334 HSD17B13 CER1 SIVA1 SCRN2 ATP6V1D TPK1 MROH2B RNF213 CLIC4 CPS1 HAUS1 DENND4B SNAPC5 VPS33B CDC7 TDRD6 RCN1 EVI2A YJU2 IGHMBP2 PRKG2 SMG9 SMIM20 CLNS1A LRRCC1 SELENOM EPHB1 EDN2 PCDHGA6 XKR9 BANF2 BRD7 C1orf216 CALCRL LCN8 NELFE GANAB MRO KCNAB3 CISD1 APOA1 LARS1 ZNF311 MYLK4 LEFTY1 FAM162A SNRNP27 SPG21 PLB1 BCO2 ARVCF POPDC1 KLRG1 ALG12 CLIP3 MERTK ARHGDIG LAMA1 PLXNA4 COX6B2 PHACTR4 SOHLH2 SPSB2 CATSPERB DSC3 LRCH4 TAFA1 ARPP21 SERTAD2 TRIM69 MRAS ZNF83 EYA3 UROD CYB5R2 LCN12 TRIM7 NECTIN2 MTAP COCH CSF1 TIGD1
